Paper: PMC10811819
Gene lists read by software from the paper's tables and supplementary files (Rummagene). Names were converted to human gene symbols, whatever the organism studied; row order is not kept.

Column: 12862_2023_2195_MOESM1_ESM.xlsx-S5-Table_S5_Genes_within_low_or_high_genomic_diversity_regions
Genes (49): AQP2 AQP5 AQP6 ATP2A1 B4GAT1 BCL7C BRMS1 CD248 CDC25C COG4 CTF1 CXXC5 FAIM2 FAM53C HSPBAP1 KAT8 KDM3B KMT2D MOSMO MRTFB NISCH PARN PARP14 PDZD9 PI4KB POGZ PRSS36 PRSS53 PRSS8 PSMB4 RABEP2 RACGAP1 RBM4B RHEBL1 RIN1 SEMA3G SF3B3 SH2B1 SLC29A2 SLC49A4 SPTBN2 TNNC1 VKORC1 VWA3A WWP2 ZNF646 ZNF668 ZNF687 ZSCAN25

Column: 12862_2023_2195_MOESM1_ESM.xlsx-S6-Table_S6_XP-EHH_selection_statistics_for_genes_with_a_log_P_value_above_5
Genes (35): ARHGEF39 ASPNAT CA9 CASP3 CCDC107 CD72 COL22A1 DGKB FREM3 GAP43 GLT1D1 HEXD KIF13A LPP NALF1 NARF NELFA NGLY1 NSD2 OGFOD3 OTOG OXSM PRKN SAMD12 SARDH SETBP1 SIT1 SLC15A4 TESK1 TMEM132D TPM2 USH1C USP22 VAV2 ZNF385D

Column: 12862_2023_2195_MOESM1_ESM.xlsx-S6-Unnamed_4
Genes (102): AAMDC ABCD1 ABI1 ACO1 AKR1B10 ALDH1B1 ALG1L2 ANKRD18B ANKRD26 ANKS1A ARHGEF7 ARL4D ATRX BCAP31 CARD18 CASK CCDC74B CD8A CD8B CDK20 CES4A CHAMP1 CNN2 CPSF6 CSN3 CTIF DAPK1 DMBT1 DNAJC12 DOC2B DYRK4 ELN EYS FBRS FDCSP FGF16 FLG FLG2 FSCB GABRE GRIA1 HERC2 HIBCH HMGCS1 HTR2C IDH3G IGFBPL1 INTS4 ITPKB KCNJ3 KCTD3 KCTD7 LILRA5 LILRB2 LIPI MAGEA1 MAGEA4 MICB MMD2 MTMR6 NAA11 NF1 NIM1K NPAP1 NTN4 NYX ODAM PDXDC1 PDZD4 PEX11G PLGLB2 PLPP4 PLXNB3 POM121 PPIAL4H RAD51AP1 RAI14 RAP1GAP2 RBAK RHD RMND5A SBDS SERF1A SRCAP SRPK3 SSR4 STUM TJP1 TMC7 TMEM270 TMEM50A TRIM51 TSBP1 TTLL2 WDR11 WWP2 ZNF146 ZNF217 ZNF565 ZNF727 ZNF735 ZNG1A

Column: 12862_2023_2195_MOESM1_ESM.xlsx-S6-Unnamed_8
Genes (65): ACP4 AKAP9 AMZ1 ATP13A2 BRAT1 CALN1 CAND2 CASK CATSPERB CEP19 CES5A CFP CLEC11A CROCC DGKG EIF1 ELK1 ENOPH1 ETV5 GABRA5 GABRQ GAST GNA12 GPAM GPRC5B HAP1 IQCE IQCK IQSEC1 KCTD1 LONRF1 LPL LRRD1 LRRTM4 MFAP2 MICB NRROS NYX PASD1 PDZD9 PIGX PLCXD3 POT1 PPP4R3A RPL32 SCEL SEMA3E SHB SLAIN1 STK32B SYN1 TECTB TIMP1 TMEM150C TMEM185A TMPRSS11A TMPRSS11D TSSK1B TTYH3 UXT WDPCP WWOX ZC3H6 ZNF727 ZNF735

Column: 12862_2023_2195_MOESM1_ESM.xlsx-S6-Unnamed_12
Genes (37): ABCD1 ADAMTS7 APBA2 APIP BCAP31 BMP8A CD8B CEP20 CEP85L EYS GGTLC1 GOLGA6L7 HMGCS1 IDH3G JPH3 KLHDC4 KLHL13 LILRA5 LILRB2 MACC1 MACF1 MARCHF1 NIM1K NPAP1 NQO2 PDHX PDZD4 PLN PLXNB3 PRTFDC1 REG1A RIPK1 SH3GL2 SRPK3 SSR4 TMEM270 ZNG1A

Column: 12862_2023_2195_MOESM1_ESM.xlsx-S9-Unnamed_6
Genes (1086): A1CF ABCA1 ABCB6 ABCC8 ABHD2 ABLIM1 ABLIM2 ABLIM3 ABT1 ACAP1 ACBD5 ACOT12 ACOT9 ACR ACTR3B ACTR8 ACVR1B ADAMTS6 ADAR ADCK1 ADCY1 ADGRD1 ADGRG4 ADI1 AEN AFG2A AGFG2 AGK AGMO AGPAT3 AGPAT4 AGXT AHR AK4 AKAP6 ALPK2 AMIGO3 AMOT AMT ANAPC1 ANAPC5 ANGPTL6 ANKFY1 ANKRD1 ANKRD10 ANKRD11 ANKRD26 ANKRD62 ANKZF1 ANO3 ANOS1 AP4B1 AP4M1 APC APEH APOBEC4 APOL3 AR ARHGAP23 ARHGAP4 ARHGAP6 ARHGAP9 ARHGEF10L ARHGEF17 ARHGEF5 ARID2 ARID3C ARID5A ARL4A ARMC9 ARMCX1 ARMCX3 ARMCX4 ARMCX5 ARMH1 ARNT2 ARPP19 ARSD ARSL ASAH2 ATG9A ATM ATP10B ATP2B2 ATP8B4 ATP9B ATRNL1 AZGP1 B4GALNT3 BAHCC1 BBS12 BBX BCAN BCAR3 BCAS3 BCO2 BCOR BCR BDH1 BEX1 BLOC1S1 BOD1 BOD1L1 BORCS8 BPTF BRD10 BRINP1 BSN BST1 BTNL8 C11orf97 C13orf42 C1GALT1C1 C20orf203 C2CD2 C3 C3orf22 C3orf70 C8orf33 CA4 CACNA1F CACNA2D2 CADM1 CAMKV CAPN6 CARMIL2 CARS1 CATIP CC2D2A CCDC141 CCDC148 CCDC149 CCDC150 CCDC160 CCDC192 CCDC22 CCDC40 CCR6 CCSER2 CD200R1 CD33 CD38 CD63 CDH7 CDH9 CDV3 CEACAM8 CENPC CEP128 CEP290 CEP295 CEP41 CEP43 CERK CERS1 CFAP221 CFAP300 CFAP52 CFAP65 CFAP91 CFAP97 CHERP CHKB CHL1 CHMP3 CHPT1 CHRNB2 CHST15 CHST4 CHTOP CIB2 CIROZ CISH CLCN5 CLEC10A CLHC1 CLN6 CLVS2 CLXN CNDP1 CNDP2 CNKSR2 CNTN5 COA7 COG1 COG4 COG6 COL10A1 COL4A3 COL9A2 COLEC11 COMMD6 COPB2 COPS7B COQ2 COXFA4L2 CPLX4 CPSF4L CPVL CPXM1 CPXM2 CR1 CRACR2A CRACR2B CRIM1 CRPPA CRYZL1 CSMD3 CTSB CTSC CUL4B CWC22 CWC25 CYBB CYBC1 CYP2A6 CYP2C18 CYP2J2 CYP46A1 CYP4F2 CYYR1 DAAM2 DACH1 DACH2 DAPK1 DCDC1 DCTN3 DCX DDIT4L DDX19A DDX23 DDX53 DDX55 DDX60L DENND11 DENND3 DEPDC5 DGCR2 DGKB DHRS7B DHRSX DHX30 DHX35 DISC1 DLC1 DLGAP2 DLGAP4 DLX3 DMAP1 DMD DMXL1 DNAAF4 DNAH1 DNAH5 DNAH7 DNAH8 DNAJA4 DNAJB11 DNAJC7 DOCK2 DPP6 DRC9 DRP2 DSC3 DSEL DUSP15 DUSP6 DUSP7 DVL2 DYNC1H1 DYNC2H1 EDA2R EEF1D EFCAB11 EFHC2 EGFR EGLN2 EHD1 EHMT1 EIF3G EIF4E3 EIPR1 ELAVL4 EME1 ENPP1 ENPP2 ENTHD1 EP300 EP400 EPCAM EPHA1 EPHB2 EPPK1 ERAS ERCC6L2 ERMAP ERVMER34-1 ESD EXOSC10 EXOSC2 EXOSC6 EXT1 EXTL3 EYA3 EZHIP FAM110D FAM237A FAM47E FANCA FARP1 FAT1 FBLN7 FBN2 FBXL12 FBXO17 FBXO21 FBXO24 FBXO7 FCSK FER FGD1 FGF2 FGF5 FGFR2 FGGY FGR FHDC1 FHIP2A FMN2 FMR1 FNBP1L FNDC3B FOXL2 FOXN2 FOXP3 FPGS FRA10AC1 FRG2C FRMD4A FRYL FSIP2 FSTL1 FUS FXR1 FXYD7 GABBR2 GAGE1 GALNT11 GAS7 GATAD2B GCA GCNT2 GCNT3 GIMAP1 GIMAP5 GINS3 GJB6 GLB1L GLOD5 GNAS GNB1L GNS GON4L GPATCH4 GPC2 GPC3 GPR143 GPRASP2 GPRASP3 GPRIN3 GRID2 GRIN3A GRM2 GRM7 GSK3B GSTA1 GTPBP8 GUCY1A2 GYG2 H2AC7 H3C6 HAMP HAUS7 HCFC1 HDAC4 HDGFL3 HEATR5A HEG1 HELLS HEMK1 HEPH HEXD HGSNAT HJURP HLA-DPB1 HMCN2 HNRNPD HNRNPR HOOK1 HP1BP3 HPGD HPS4 HPS5 HRG HSD17B2 HTR1D HYDIN ICOSLG IFI27 IFI30 IGFLR1 IHO1 IKBKG IL21R IL2RB INO80 IP6K1 IQANK1 IQCN IQGAP1 IQGAP3 IRS1 ISCA1 ISG20 ITGAX ITPR1 ITSN1 JAKMIP2 JDP2 JMJD4 KANSL3 KANTR KAT7 KCNA2 KCNK1 KCNK9 KCP KCTD10 KDM6A KIDINS220 KIFC2 KLHL24 KLHL3 KLHL34 KMT2C KRABD3 KRT18 KRT4 KRTAP10-11 KRTAP21-1 KRTAP4-8 KYAT1 KYNU LACTB LACTBL1 LAIR1 LANCL3 LAX1 LCP1 LCP2 LDB3 LEPROT LHX9 LILRA5 LILRB4 LINGO1 LMAN1 LMBRD1 LMO3 LOC102724159 LOC102724200 LOC102725191 LONRF2 LOXL3 LPP LRCH1 LRP1 LRP12 LRP1B LRP2BP LRRC32 LRRC37B LRRC58 LRRC66 LRRC75A LRRFIP1 LSAMP LSM3 LSM4 LYNX1 LYRM2 LYRM9 LYSMD3 LYZ MACC1 MAD1L1 MAFB MAGEA10 MAGI1 MAGIX MAJIN MAOB MAP4 MAP4K3 MAPK4 MAPRE2 MARCHF1 MARCOL MARS1 MATCAP2 MBD6 MC2R MCM4 MDN1 MED24 MEF2C MEN1 MEPE MESD METTL13 METTL17 MEX3A MGLL MICAL3 MICALL1 MID1IP1 MKNK1 MLANA MLKL MME MMP13 MMP28 MON1B MOSPD1 MPHOSPH6 MPRIP MRGPRG MRGPRX4 MROH2A MRPS12 MRPS2 MTA3 MTERF3 MUC13 MUC5B MYH14 MYH3 MYL9 MYO3A NAA10 NATD1 NAV2 NBEAL1 NCOA2 NDRG2 NDRG3 NDUFA2 NFKBIZ NICN1 NIPBL NISCH NKAP NLRP2B NLRP5 NLRP8 NME4 NOBOX NOC3L NOP14 NPHP3 NR1I2 NRF1 NSRP1 NTRK3 NUDT3 NUDT6 NUP205 NUP210 NXF3 NXPH3 OGDH OLFM1 OLIG3 OPRD1 OPRPN OR10AD1 OR10H4 OR11G2 OR2A1 OR2A14 OR2A25 OR4A15 OR4C11 OR4C15 OR4C46 OR4K1 OR6J1 OR7D2 OS9 OSBPL11 OSGIN1 OTOA OTX1 P2RY11 P4HTM PABIR3 PABPC1L2A PABPC1L2B PADI1 PADI3 PAGE5 PAK2 PANK3 PAPOLG PATE2 PATE4 PAWR PAX6 PCDH11X PCDH15 PCDH9 PCDHGA3 PCDHGB1 PCDHGB6 PCDHGB7 PCED1A PCYT1A PDE11A PDE3A PDE4D PDE4DIP PDE6C PDE8B PDGFRB PDLIM1 PDLIM3 PDLIM5 PEBP1 PEX13 PEX5L PFDN4 PGBD5 PGRMC1 PHACTR1 PHC1 PHF12 PHF6 PHF7 PHKA2 PHKG2 PHLDB3 PIGV PIK3R2 PILRA PILRB PIP PIWIL1 PKIG PLA2G1B PLCB1 PLCE1 PLCG2 PLEKHA6 PLEKHD1 PLEKHG3 PLEKHG4B PLEKHS1 PLP2 PLPP3 PLPPR4 PNMA5 POC1A PODN POLH POM121L2 POPDC1 POU2AF1 PPAN PPAN-P2RY11 PPHLN1 PPIA PPP1R13L PPP1R3F PPP6C PRAF2 PRICKLE3 PRIM1 PRKAA2 PRKAB2 PRKAG2 PRKCD PRKCH PRKRA PRKX PRMT5 PRPF40A PRPS2 PRPSAP1 PRRG1 PRRG4 PSD2 PSD4 PSMD8 PSME2 PTCD3 PTCH1 PTCHD1 PTDSS1 PTGDR PTK2 PTP4A2 PTPN3 PTPRO PTPRU PURB PUS10 PWP2 PYGM PYGO2 QRICH1 RAB31 RAB40A RAB4B RAB5C RAB7B RAD51B RAP2C RASGRF1 RAVER2 RBBP6 RBM5 REL RELCH RFT1 RGS12 RGS7 RGS8 RGS9 RHOQ RIMBP2 RLBP1 RLIG1 RMP64 RNASE9 RNF113A RNF123 RNF20 RNF220 RNF40 ROBO1 RPIA RPL13 RPL36A RPP25L RPS27L RPS3 RPTOR RPUSD4 RRP1 RTL4 RUSC1 RYK S100A13 S100A4 SAA2 SACM1L SACS SAMD4A SAMD9L SARS2 SASH1 SCIN SCN11A SCN1A SCPEP1 SDK1 SDR42E1 SEC24A SELENOK SELENON SELENOP SEM1 SEMA3F SEMA6A SEPTIN9 SERAC1 SERPINB1 SERPINC1 SERTM1 SF3B1 SF3B3 SFMBT1 SH2D3A SH3BP1 SHANK3 SHARPIN SHE SHFL SHMT2 SIAE SIGLEC1 SIGLEC7 SIGLEC9 SIRAL1 SIRT5 SKIC8 SKIDA1 SLC11A1 SLC12A1 SLC12A8 SLC22A11 SLC23A3 SLC25A29 SLC25A4 SLC27A3 SLC35A2 SLC35A3 SLC38A1 SLC38A3 SLC38A8 SLC39A1 SLC39A11 SLC45A4 SLC5A5 SLC67A1 SLC6A12 SLC6A14 SLC6A4 SLC71A1 SLC7A1 SLC7A14 SLFN5 SLITRK5 SMAD6 SMPDL3B SMYD3 SNAP23 SNAP47 SNAPC1 SNCAIP SNIP1 SORBS3 SOS1 SP140 SPA17 SPACA5 SPANXN3 SPDYE3 SPEG SPG7 SPIDR SPMIP11 SPOP SPOUT1 SPRED3 SPTB SPTBN1 SRPRA SRRM3 SRSF9 SSBP2 SSTR2 SSX5 ST8SIA5 STAG3 STARD9 STIMATE STK32A STK36 STRAP STX12 STXBP5L SUDS3 SUV39H1 SUZ12 SYN3 SYNE1 SYNE2 SYNGAP1 SYNM SYNRG SYP SYS1 SYT1 SYT11 SYTL5 TAC4 TAF1 TAF1D TAF6 TAFA5 TAOK3 TAPBP TBC1D12 TBC1D22A TBCCD1 TBL1X TCEAL9 TCP10L TCTA TDRD1 TEC TECPR1 TECTB TESPA1 TEX13A TEX13C TEX13D TFAP2A TFDP3 TFIP11 THAP2 THEM6 THEMIS2 THOC5 TIMD4 TLR1 TLR10 TLR6 TMC7 TMCO6 TMEM11 TMEM117 TMEM161B TMEM178B TMEM18 TMEM40 TMEM43 TMEM50A TMEM62 TMEM64 TMEM65 TMEM79 TMPRSS11F TMX4 TNKS TNRC6C TOLLIP TONSL TOP3B TP53I11 TP53TG5 TPK1 TPST1 TRAIP TRAP1 TRAPPC1 TRAPPC12 TRAPPC14 TRDMT1 TRIL TRIM2 TRIM29 TRIM48 TRIM52 TRIP10 TRIP12 TRIP13 TRPC7 TRUB1 TSC22D4 TSPAN6 TSPAN7 TSPYL4 TTBK2 TTC21A TTC24 TTC39B TTC8 TTC9B TTL TTN TUBA8 TUBB8 TUT7 TXNRD1 UBA5 UBALD1 UBE2G1 UCK2 UGP2 UGT2B11 UMODL1 UNC5B UNC80 UPF1 UPF3B UQCRB UROS USP15 USP18 USP19 USP38 USP51 UTP6 VAC14 VAMP4 VAV2 VCF1 VEPH1 VGLL3 VIL1 VPS13B VPS39 VPS51 VPS54 VPS8 VSIG10 WAS WDR27 WDR45 WDR64 WDR82 WFDC2 WNT7A WSB2 WSCD2 WTIP WWC3 WWP2 XG XK XKR8 XKRX XPC XPO1 XRCC1 YIPF6 YJU2B YLPM1 YWHAE YY1 ZAN ZBED1 ZBTB2 ZC4H2 ZCCHC9 ZDBF2 ZEB1 ZFAND2B ZFC3H1 ZFP2 ZFP37 ZFP92 ZFTRAF1 ZHX1 ZKSCAN1 ZMAT1 ZMIZ2 ZNF134 ZNF136 ZNF154 ZNF182 ZNF202 ZNF211 ZNF221 ZNF254 ZNF274 ZNF28 ZNF3 ZNF329 ZNF385B ZNF41 ZNF44 ZNF470 ZNF530 ZNF536 ZNF551 ZNF575 ZNF605 ZNF630 ZNF671 ZNF696 ZNF70 ZNF707 ZNF71 ZNF717 ZNF771 ZNF774 ZNF8 ZNF81 ZNF883 ZSCAN4 ZW10 ZXDA ZYX

Column: 12862_2023_2195_MOESM1_ESM.xlsx-S9-Unnamed_7
Genes (1079): A1CF ABCA1 ABCB6 ABCC8 ABHD2 ABLIM1 ABLIM2 ABLIM3 ABT1 ACAP1 ACBD5 ACOT12 ACOT9 ACR ACTR3B ACTR8 ACVR1B ADAMTS6 ADAR ADCK1 ADCY1 ADGRD1 ADGRG4 ADI1 AEN AFG2A AGFG2 AGK AGMO AGPAT3 AGPAT4 AGXT AHR AK4 AKAP6 ALPK2 AMIGO3 AMOT AMT ANAPC1 ANAPC5 ANGPTL6 ANKFY1 ANKRD1 ANKRD10 ANKRD11 ANKRD26 ANKRD62 ANKZF1 ANO3 ANOS1 ANXA8 AP4B1 AP4M1 APC APEH APOBEC4 APOL3 AR ARHGAP23 ARHGAP4 ARHGAP6 ARHGAP9 ARHGEF10L ARHGEF17 ARHGEF5 ARID2 ARID3C ARID5A ARL4A ARMC9 ARMCX1 ARMCX3 ARMCX4 ARMCX5 ARMH1 ARNT2 ARPP19 ARSD ARSL ASAH2 ATG9A ATM ATP10B ATP2B2 ATP8B4 ATP9B ATRNL1 AZGP1 B4GALNT3 BAHCC1 BBS12 BBX BCAN BCAR3 BCAS3 BCO2 BCOR BCR BDH1 BEX1 BLOC1S1 BOD1 BOD1L1 BORCS8 BPTF BRD10 BRINP1 BSN BST1 BTNL8 C11orf97 C13orf42 C1GALT1C1 C20orf203 C2CD2 C3 C3orf22 C3orf70 C8orf33 CA4 CACNA1F CACNA2D2 CADM1 CAMKV CAPN6 CARMIL2 CARS1 CATIP CC2D2A CCDC141 CCDC148 CCDC149 CCDC150 CCDC160 CCDC192 CCDC22 CCDC40 CCR6 CCSER2 CD200R1 CD33 CD38 CD63 CDH7 CDH9 CDV3 CEACAM8 CENPC CEP128 CEP290 CEP295 CEP41 CEP43 CERK CERS1 CFAP221 CFAP300 CFAP52 CFAP65 CFAP91 CFAP97 CHERP CHKB CHL1 CHMP3 CHPT1 CHRNB2 CHST15 CHST4 CHTOP CIB2 CIROZ CISH CLCN5 CLEC10A CLHC1 CLN6 CLVS2 CLXN CNDP1 CNDP2 CNKSR2 CNTN5 COA7 COG1 COG4 COG6 COL10A1 COL4A3 COL9A2 COLEC11 COMMD6 COPB2 COPS7B COQ2 COXFA4L2 CPLX4 CPSF4L CPVL CPXM1 CPXM2 CR1 CRACR2A CRACR2B CRIM1 CRPPA CRYBB2 CRYZL1 CSMD3 CTSB CTSC CUL4B CWC22 CWC25 CYBB CYBC1 CYP2A6 CYP2C18 CYP2J2 CYP46A1 CYP4F2 CYYR1 DAAM2 DACH1 DACH2 DAPK1 DCDC1 DCTN3 DCX DDIT4L DDX19A DDX23 DDX53 DDX55 DDX60L DENND11 DENND3 DEPDC5 DGCR2 DGKB DHRS7B DHRSX DHX30 DHX35 DISC1 DLC1 DLGAP2 DLGAP4 DLX3 DMAP1 DMD DMXL1 DNAAF4 DNAH1 DNAH5 DNAH7 DNAH8 DNAJA4 DNAJB11 DNAJC7 DOCK2 DPP6 DRC9 DRP2 DSC3 DSEL DUSP15 DUSP6 DUSP7 DVL2 DYNC1H1 DYNC2H1 EDA2R EEF1D EFCAB11 EFHC2 EGFR EGLN2 EHD1 EHMT1 EIF3G EIF4E3 EIPR1 ELAVL4 EME1 ENPP1 ENPP2 ENTHD1 EP300 EP400 EPCAM EPHA1 EPHB2 EPPK1 ERAS ERCC6L2 ERMAP ERVMER34-1 ESD EXOSC10 EXOSC2 EXOSC6 EXT1 EXTL3 EYA3 EZHIP FAM110D FAM47E FANCA FARP1 FAT1 FBLN7 FBN2 FBXL12 FBXO17 FBXO21 FBXO24 FBXO7 FCSK FER FGD1 FGF2 FGF5 FGFR2 FGGY FGR FHDC1 FHIP2A FMN2 FMR1 FNBP1L FNDC3B FOXL2 FOXN2 FOXP3 FPGS FRA10AC1 FRG2C FRMD4A FRYL FSIP2 FSTL1 FUS FXR1 FXYD7 GABBR2 GAGE1 GALNT11 GAS7 GATAD2B GCA GCNT2 GCNT3 GIMAP1 GIMAP5 GINS3 GJB6 GLB1L GLOD5 GNAS GNB1L GNS GON4L GPATCH4 GPC2 GPC3 GPR143 GPRASP2 GPRASP3 GPRIN3 GRID2 GRIN3A GRM2 GRM7 GSK3B GSTA1 GTPBP8 GUCY1A2 GYG2 H2AC7 H3C6 HAMP HAUS7 HCFC1 HDAC4 HEATR5A HEG1 HELLS HEMK1 HEPH HEXD HGSNAT HJURP HLA-DPB1 HMCN2 HNRNPD HNRNPR HOOK1 HP1BP3 HPGD HPS4 HPS5 HRG HSD17B2 HTR1D HYDIN ICOSLG IFI27 IFI30 IGFLR1 IHO1 IKBKG IL21R IL2RB INO80 IP6K1 IQANK1 IQCN IQGAP1 IQGAP3 IRS1 ISCA1 ISG20 ITGAX ITPR1 ITSN1 JAKMIP2 JDP2 JMJD4 KANSL3 KANTR KAT7 KCNA2 KCNK1 KCNK9 KCP KCTD10 KDM6A KIDINS220 KIFC2 KLHL24 KLHL3 KLHL34 KMT2C KRABD3 KRT18 KRT4 KRTAP10-11 KRTAP21-1 KRTAP4-8 KYAT1 KYNU LACTB LACTBL1 LAIR1 LANCL3 LAX1 LCP1 LCP2 LDB3 LEPROT LHX9 LILRA5 LILRB4 LINGO1 LMAN1 LMBRD1 LMO3 LONRF2 LOXL3 LPP LRCH1 LRP1 LRP12 LRP1B LRP2BP LRRC32 LRRC37B LRRC58 LRRC66 LRRC75A LRRFIP1 LSAMP LSM3 LSM4 LYNX1 LYRM2 LYRM9 LYSMD3 LYZ MACC1 MAD1L1 MAFB MAGEA10 MAGI1 MAGIX MAJIN MAOB MAP4 MAP4K3 MAPK4 MAPRE2 MARCOL MATCAP2 MBD6 MC2R MCM4 MDN1 MED24 MEF2C MEN1 MEPE MESD METTL13 METTL17 MEX3A MGLL MICAL3 MICALL1 MID1IP1 MKNK1 MLANA MLKL MME MMP13 MMP28 MON1B MOSPD1 MPHOSPH6 MPRIP MRGPRG MRGPRX4 MROH2A MRPS12 MRPS2 MTA3 MTERF3 MUC13 MUC5B MYH14 MYH3 MYL9 MYO3A NAA10 NATD1 NAV2 NBEAL1 NCOA2 NDRG2 NDRG3 NDUFA2 NFKBIZ NICN1 NIPBL NISCH NKAP NLRP2B NLRP5 NLRP8 NME4 NOBOX NOC3L NOP14 NPHP3 NR1I2 NRF1 NSRP1 NTRK3 NUDT3 NUDT6 NUP205 NUP210 NXF3 NXPH3 OGDH OLFM1 OLIG3 OPRD1 OPRPN OR10AD1 OR10H4 OR11G2 OR2A1 OR2A14 OR2A25 OR4A15 OR4C11 OR4C15 OR4C46 OR4K1 OR6J1 OR7D2 OS9 OSBPL11 OSGIN1 OTOA OTX1 P2RY11 P4HTM PABIR3 PABPC1L2A PABPC1L2B PADI1 PADI3 PAGE5 PAK2 PANK3 PAPOLG PATE2 PATE4 PAWR PAX6 PCDH11X PCDH15 PCDH9 PCDHGA3 PCDHGB1 PCDHGB6 PCDHGB7 PCED1A PCYT1A PDE11A PDE3A PDE4D PDE4DIP PDE6C PDE8B PDGFRB PDLIM1 PDLIM3 PDLIM5 PEBP1 PEX13 PEX5L PFDN4 PGBD5 PGRMC1 PHACTR1 PHC1 PHF12 PHF6 PHF7 PHKA2 PHKG2 PHLDB3 PIGV PIK3R2 PILRA PILRB PIP PIWIL1 PKIG PLA2G1B PLCB1 PLCE1 PLCG2 PLEKHA6 PLEKHD1 PLEKHG3 PLEKHG4B PLEKHS1 PLP2 PLPP3 PLPPR4 PNMA5 POC1A PODN POLH POM121L2 POPDC1 POU2AF1 PPAN PPAN-P2RY11 PPHLN1 PPIA PPP1R13L PPP1R3F PPP6C PRAF2 PRICKLE3 PRIM1 PRKAA2 PRKAB2 PRKAG2 PRKCD PRKCH PRKRA PRKX PRMT5 PRPF40A PRPS2 PRPSAP1 PRRG1 PRRG4 PSD2 PSD4 PSMD8 PSME2 PTCD3 PTCH1 PTCHD1 PTDSS1 PTGDR PTK2 PTP4A2 PTPN3 PTPRO PTPRU PURB PUS10 PWP2 PYGM PYGO2 QRICH1 RAB31 RAB40A RAB4B RAB5C RAB7B RAD51B RAP2C RASGRF1 RAVER2 RBBP6 RBM5 REL RELCH RFT1 RGS12 RGS7 RGS8 RGS9 RHOQ RIMBP2 RLBP1 RLIG1 RMP64 RNASE9 RNF113A RNF123 RNF20 RNF220 RNF40 ROBO1 RPIA RPL13 RPL36A RPP25L RPS27L RPS3 RPTOR RPUSD4 RRP1 RTL4 RUSC1 RYK S100A13 S100A4 SAA2 SACM1L SACS SAMD4A SAMD9L SARS2 SASH1 SCIN SCN11A SCN1A SCPEP1 SDK1 SDR42E1 SEC24A SELENOK SELENON SELENOP SEMA3F SEMA6A SERAC1 SERPINB1 SERPINC1 SERTM1 SF3B1 SF3B3 SFMBT1 SH2D3A SH3BP1 SHANK3 SHARPIN SHE SHFL SHMT2 SIAE SIGLEC1 SIGLEC7 SIGLEC9 SIRAL1 SIRT5 SKIC8 SKIDA1 SLC11A1 SLC12A1 SLC12A8 SLC22A11 SLC23A3 SLC25A29 SLC25A4 SLC27A3 SLC35A2 SLC35A3 SLC38A1 SLC38A3 SLC38A8 SLC39A1 SLC39A11 SLC45A4 SLC5A5 SLC67A1 SLC6A12 SLC6A14 SLC6A4 SLC71A1 SLC7A1 SLC7A14 SLFN5 SLITRK5 SMAD6 SMPDL3B SMYD3 SNAP23 SNAP47 SNAPC1 SNCAIP SNIP1 SORBS3 SOS1 SP140 SPA17 SPACA5 SPANXN3 SPDYE3 SPEG SPG7 SPIDR SPMIP11 SPOP SPOUT1 SPRED3 SPTB SPTBN1 SRPRA SRRM3 SRSF9 SSBP2 SSTR2 SSX5 ST8SIA5 STAG3 STARD9 STIMATE STK32A STK36 STRAP STX12 STXBP5L SUDS3 SUV39H1 SUZ12 SYN3 SYNE1 SYNE2 SYNGAP1 SYNM SYNRG SYP SYS1 SYT1 SYT11 SYTL5 TAC4 TAF1 TAF1D TAF6 TAFA5 TAOK3 TAPBP TBC1D12 TBC1D22A TBC1D7 TBCCD1 TBL1X TCEAL9 TCP10L TCTA TDRD1 TEC TECPR1 TECTB TESPA1 TEX13A TFAP2A TFDP3 TFIP11 THAP2 THEM6 THEMIS2 THOC5 TIMD4 TLR1 TLR10 TLR6 TMC7 TMCO6 TMEM11 TMEM117 TMEM161B TMEM178B TMEM18 TMEM247 TMEM40 TMEM43 TMEM50A TMEM62 TMEM64 TMEM65 TMEM79 TMPRSS11F TMX4 TNKS TNRC6C TOLLIP TONSL TOP3B TP53I11 TP53TG5 TPK1 TPST1 TRAIP TRAP1 TRAPPC1 TRAPPC12 TRAPPC14 TRDMT1 TRIL TRIM2 TRIM29 TRIM48 TRIM52 TRIP10 TRIP12 TRIP13 TRPC7 TRUB1 TSC22D4 TSPAN6 TSPAN7 TSPYL4 TTBK2 TTC21A TTC24 TTC39B TTC8 TTC9B TTL TTN TUBA8 TUBB8 TUT7 TXNRD1 UBA5 UBALD1 UBE2G1 UCK2 UGP2 UGT2B11 UMODL1 UNC5B UNC80 UPF1 UPF3B UQCRB UROS USP15 USP18 USP19 USP38 USP51 UTP6 VAC14 VAMP4 VAV2 VCF1 VEPH1 VGLL3 VIL1 VPS13B VPS39 VPS51 VPS54 VPS8 VSIG10 WAS WDR27 WDR45 WDR64 WDR82 WFDC2 WNT7A WSB2 WSCD2 WTIP WWC3 WWP2 XG XK XKR8 XKRX XPC XPO1 XRCC1 YIPF6 YJU2B YLPM1 YWHAE YY1 ZAN ZBED1 ZBTB2 ZC4H2 ZCCHC9 ZDBF2 ZEB1 ZFAND2B ZFC3H1 ZFP2 ZFP37 ZFP92 ZFTRAF1 ZHX1 ZKSCAN1 ZMAT1 ZMIZ2 ZNF134 ZNF136 ZNF154 ZNF182 ZNF202 ZNF211 ZNF221 ZNF254 ZNF274 ZNF28 ZNF3 ZNF329 ZNF385B ZNF41 ZNF44 ZNF470 ZNF530 ZNF536 ZNF551 ZNF575 ZNF605 ZNF630 ZNF671 ZNF696 ZNF70 ZNF707 ZNF71 ZNF717 ZNF771 ZNF774 ZNF8 ZNF81 ZNF883 ZSCAN4 ZW10 ZXDA ZYX

Column: 12862_2023_2195_MOESM1_ESM.xlsx-S10-Table_S10_Genes_under_selection_and_or_with_unique_protein_sequences_in_each_gorilla_sub_species
Genes (438): AAMDC ABCD1 ABI1 ACBD5 ACO1 ACOT9 ACP4 ADAMTS7 ADAR ADGRG4 AFG2A AGXT AKAP9 AKR1B10 ALDH1B1 ALG1L2 AMIGO3 AMZ1 ANAPC5 ANKRD11 ANKRD18B ANKRD26 ANKRD62 ANKS1A AP4B1 AP4M1 APBA2 APIP APOL3 ARHGEF17 ARHGEF39 ARHGEF5 ARHGEF7 ARID2 ARID5A ARL4D ASPNAT ATG9A ATP10B ATP13A2 ATP2B2 ATRX B4GALNT3 BBX BCAP31 BCAS3 BMP8A BPTF BRAT1 BRD10 BSN CA9 CACNA1F CALN1 CAND2 CARD18 CARS1 CASK CASP3 CATSPERB CCDC107 CCDC150 CCDC22 CCDC74B CD63 CD72 CD8A CD8B CDK20 CEP19 CEP20 CEP290 CEP295 CEP85L CERS1 CES4A CES5A CFAP221 CFAP65 CFAP91 CFP CHAMP1 CHL1 CLEC11A CLHC1 CNDP1 CNN2 COG1 COG4 COL10A1 COL22A1 COL4A3 COL9A2 CPSF6 CPVL CR1 CRIM1 CROCC CRYZL1 CSN3 CTIF CWC22 CYBC1 CYP2A6 CYP4F2 DACH2 DAPK1 DCDC1 DDX53 DDX60L DEPDC5 DGKB DGKG DHRS7B DISC1 DLC1 DLX3 DMBT1 DMD DMXL1 DNAH1 DNAH5 DNAH8 DNAJC12 DOC2B DSEL DYNC2H1 DYRK4 EFHC2 EGLN2 EIF1 EIF3G ELK1 ELN ENOPH1 EPCAM EPHA1 EPPK1 ERAS ERCC6L2 ETV5 EXOSC10 EYS FARP1 FAT1 FBRS FBXL12 FBXO24 FDCSP FGF16 FLG FLG2 FOXN2 FREM3 FRG2C FSCB GABRA5 GABRE GABRQ GAP43 GAST GGTLC1 GLT1D1 GNA12 GOLGA6L7 GPAM GPATCH4 GPC3 GPRASP2 GPRC5B GRIA1 HAP1 HEG1 HERC2 HEXD HIBCH HLA-DPB1 HMGCS1 HPS5 HSD17B2 HTR2C HYDIN IDH3G IGFBPL1 IGFLR1 IHO1 INTS4 IQCE IQCK IQSEC1 ITGAX ITPKB JPH3 KANSL3 KCNJ3 KCTD1 KCTD3 KCTD7 KDM6A KIF13A KLHDC4 KLHL13 KMT2C KRABD3 KRTAP10-11 KRTAP21-1 KYAT1 LANCL3 LAX1 LCP2 LDB3 LILRA5 LILRB2 LIPI LONRF1 LOXL3 LPL LPP LRP12 LRP1B LRP2BP LRRC37B LRRD1 LRRTM4 LYSMD3 MACC1 MACF1 MAGEA1 MAGEA10 MAGEA4 MAGIX MAP4 MARCHF1 MDN1 METTL13 MFAP2 MGLL MICAL3 MICB MKNK1 MMD2 MMP13 MRGPRX4 MROH2A MRPS2 MTMR6 MUC5B MYH14 MYO3A NAA11 NALF1 NARF NAV2 NBEAL1 NELFA NF1 NGLY1 NIM1K NISCH NLRP5 NOP14 NPAP1 NQO2 NR1I2 NRROS NSD2 NTN4 NUP210 NYX ODAM OGFOD3 OR10AD1 OR2A25 OR4C15 OR6J1 OR7D2 OTOA OTOG OXSM P2RY11 PASD1 PATE2 PCDHGA3 PCED1A PDE3A PDE4DIP PDHX PDXDC1 PDZD4 PDZD9 PEX11G PHF12 PHKA2 PHLDB3 PIGX PLCXD3 PLEKHG4B PLEKHS1 PLGLB2 PLN PLPP4 PLXNB3 POLH POM121 POT1 PPAN-P2RY11 PPIAL4H PPP1R13L PPP4R3A PRKCD PRKN PRTFDC1 RAD51AP1 RAI14 RAP1GAP2 RBAK REG1A RFT1 RHD RIPK1 RMND5A RPL32 RPS27L RTL4 SAA2 SAMD12 SAMD9L SARDH SASH1 SBDS SCEL SDK1 SDR42E1 SEC24A SEMA3E SERF1A SETBP1 SH3GL2 SHB SIGLEC7 SIGLEC9 SIT1 SLAIN1 SLC12A1 SLC15A4 SLC27A3 SLC38A3 SLFN5 SMPDL3B SNAP23 SNIP1 SPANXN3 SPEG SPIDR SRCAP SRPK3 SSR4 SSX5 STARD9 STK32B STK36 STUM SYN1 SYNE1 SYNE2 TAC4 TDRD1 TECTB TESK1 TFDP3 THEM6 TIMP1 TJP1 TLR1 TLR10 TLR6 TMC7 TMCO6 TMEM117 TMEM132D TMEM150C TMEM185A TMEM247 TMEM270 TMEM50A TMEM79 TMPRSS11A TMPRSS11D TMPRSS11F TPM2 TRDMT1 TRIM51 TSBP1 TSSK1B TTBK2 TTC21A TTLL2 TTN TTYH3 TUBA8 TUBB8 UGT2B11 UMODL1 USH1C USP18 USP22 UXT VAV2 VEPH1 VPS13B VPS51 WAS WDPCP WDR11 WDR27 WTIP WWC3 WWOX WWP2 ZAN ZC3H6 ZDBF2 ZFAND2B ZFP2 ZNF146 ZNF182 ZNF217 ZNF254 ZNF329 ZNF385D ZNF551 ZNF565 ZNF605 ZNF630 ZNF727 ZNF735 ZNF8 ZNG1A
